Paper: PMC7064149
Source: Rummagene, which extracts columns of genes from supplementary tables. Genes are given as human symbols even where the study used another organism, and not in the table's order.

Column: CAM4-9-2062-s004.xlsx-Table_S2-Unnamed_1
Caption: PDAC patients have been described in our previous studies, and also shown in Table **S1**  Click here for additional data file
Genes (915): MYDGF, SACK1F, LMAN2, SLC17A1, RPS13, RPS5, UQCR10, CSDC2, RABL6, TRANK1, GPHA2, HMBS, EEF2, PRSS3, ZNF622, PRELID1, MRPL24, RAB17, KIRREL2, TBC1D24, PRODH2, SDHB, RHCE, NUDC, GP2, NDUFA1, BOLA1, EEF1G, YIPF3, ERP29, HDLBP, PLIN5, EPHX1, FKBP11, SNRNP25, PRR35, MRPS16, PDHA1, FSCN2, COX8A, PRDX4, STARD10, DHRS4, CST3, SERP1, RNF186, INHA, JTB, ATP5PO, LENG1, SUMF2, GGACT, GPANK1, MAGIX, CLUH, MESP1, PRKCSH, FUNDC2, SPINK1, DUS1L, RNF187, FN3K, TMEM238, UBE2F, REG1A, GOLT1A, CASP9, EIF2S2, SLC39A3, RPL13A, GSTA2, TPST2, RABGEF1, CELA2B, GJC3, RAB2B, NR0B2, GALR3, TRPT1, MRPL23, IDH2, NRG4, FGFRL1, AMY2A, CHLSN, RRP12, HPN, CHRM3, PDIA2, EIF3K, CUTA, MSRA, ALB, CHID1, FZD9, PINX1, RRBP1, RPL5, GTPBP6, ZNF672, TMEM125, DHRS7B, CERS4, ERP27, SMDT1, EMD, CYB561D2, SMPDL3B, PIGT, ALG9, UBE2D4, NAA38, ABCC12, HOGA1, CINP, PLPBP, PGAP6, RPS9, RPS24, RPL18A, SF3B5, FUT1, CRAT, TXNRD2, RPL22, ACAT1, EIF2D, NUCB2, EIF4EBP1, RPL27, PELP1, PLXDC1, CHAF1B, CHCHD10, MINDY1, ANKRD54, DPEP1, ATRAID, NSMCE1, COX5A, RPL15, HDDC3, HAAO, SLC25A11, CA4, SPACA3, ACOX3, C1orf56, RPL19, FBL, MRPL40, AMY2B, MEA1, MT1E, DHPS, NOP53, PEX16, SLFN5, RPL7, NUDT14, PTP4A3, AZGP1, PRPF6, CITED4, SRSF8, LENG9, IMPDH2, CLPB, ATP5PF, NEURL3, FITM1, SEC23B, RXFP4, COX6A2, SNAP47, TUFM, RPL37, MRM3, TRIM50, THAP4, KCNK3, MT1X, MTRES1, TPRN, SLC16A11, LMF2, TMX2, RAB40C, ACSM6, DCP2, SEC61G, IMMP1L, TPT1, ATP5F1D, FTCD, PRADC1, CBS, GGT7, SFXN2, RHBG, UQCRQ, GFER, TMEM9, CTRC, GAL3ST3, XTBD1, SLC25A6, ANXA9, ZNF444, BCCIP, C1orf35, SPAG4, BANF2, FKBP2, ATP5ME, MRPL45, PGAP2, HM13, UFC1, FAU, GSG1, TMEM254, PEX7, MRPS18A, FGGY, CNEP1R1, SCAND1, PHGDH, RPS29, RPS11, DEFB1, SLC2A11, NOL7, TFB2M, RPS7, MRPL43, NRTN, MRPS26, ECI2, GMNN, RPS6, HPD, MALSU1, MAD2L1BP, PIGU, RBMS1, SFXN4, ARFIP2, RPSA, MATN4, SMIM1, MPDU1, PM20D1, RPL10A, PLEKHJ1, MNX1, CCKBR, PANO1, PDCD2, SLC25A45, HDHD5, PGM1, FBXO2, STAT2, RAMP1, MLST8, EMID1, SLC35B2, NAGLU, ZNF787, ST7, IZUMO1, LRRC74A, CTRB1, UBB, APOO, SLC25A22, COPS3, GALK1, BPHL, PLEKHB1, EPHX2, TECPR1, AFM, FAM162A, EPB41L4B, RPL12, TLCD1, LRCH3, PDCD4, ICA1, MRPS34, TMEM72, AURKAIP1, SURF1, HAGH, RPS18, APOM, EEF1D, ETFB, NDUFAF8, GATM, AUP1, SLC25A5, IMP4, CIRBP, COX5B, ART3, NOP14, CAMKMT, HSCB, TMEM160, KBTBD3, ALG1, MDH2, ALKBH7, C15orf61, RPL24, SLC39A7, NAXE, UFSP1, HSD17B8, UQCRFS1, CCDC196, PRDX2, NDUFV1, FIS1, COQ4, TXNL1, SLC25A10, CHCHD2, FAM3B, ARAF, TMEM52, SCAMP3, COQ7, PLA2G12A, SLC39A8, METRN, NT5C3B, ECI1, PIGM, AMBP, GSTO2, SUSD6, GADD45G, RPLP0, OARD1, COMTD1, PIGQ, COXFA4, NOSIP, SPATA24, CELA2A, SLC38A10, DCAF11, ATP13A2, RPS27, FBXW12, RPL8, RPS10, NPHS1, NLE1, GUCA1C, AMHR2, SOD3, PIWIL2, RSL1D1, PNLIPRP1, ARSL, RARRES2, ANKRD53, FBXO25, SPATA2L, PCP2, BSPRY, RBPJL, ALG14, RPS17, GCAT, MT1H, TSR3, MAT1A, RPL36A, TXN2, PDGFA, SERGEF, RNASEH2C, NEDD4L, COX20, H2AJ, AQP8, GNMT, PTF1A, SMIM26, COL9A3, UQCRB, NOL10, AHCY, MRPL55, PSMB6, RPL21, AFMID, RPS19BP1, PTRHD1, FH, LY6G5C, SNRPC, ACYP2, NOA1, CNPY3, SNRPE, SMIM20, ZNRD2, NHP2, SLC2A8, MT1G, TIMCC, PAIP2B, PIGP, UQCRC1, EIF1, CBFA2T3, TBL2, CUZD1, EIF2B4, RPL26, RPL38, C19orf73, LRG1, RPS2, DYM, SERPINI2, CMTM8, S100PBP, MMP24OS, NOD1, EIF5A, RP9, SDF2L1, PRSS2, RAB4A, CYB5R1, NUPR1, AOX1, PYCR2, ZMAT5, MPND, LRMDA, BRSK2, UQCC3, ECHDC3, S100A1, AGA, ZNHIT2, PSEN2, WDR83OS, TBC1D30, C1orf122, C5, VPS4A, RPS15A, NDUFC1, FMC1, RSAD1, KLHDC9, DOK7, MED16, SLC39A5, MRPL20, KCNJ5, C12orf57, RPS3, POLR1D, PPIF, GPAA1, PARD6A, RPS25, SPX, RPL35A, BORCS6, TXNL4A, RPS3A, DERL2, HCN1, RGN, OBSL1, RAB3D, TEAD4, CTH, LAMTOR2, FGL1, RPH3AL, IFRD2, CPB1, COA8, TMED3, CELA3B, RPS28, EIF3F, JMJD4, ATP5MC2, SSC4D, MPST, FXN, PNLIP, VPS51, NOPCHAP1, HAX1, WDR25, SCTR, MTG2, DAP, RAB26, ID1, MRPL54, ACP1, RILP, CAPZA1, NDUFAB1, TMED6, ARHGDIG, IBA57, USE1, FGFBP3, NDUFB10, MBD3L1, SENP3, ACADVL, SFRP5, DHRSX, MMP15, RPS15, PCBD1, HSPB9, MZT2B, KLK1, SAC3D1, P2RX1, G6PC3, ALG5, MT1F, TUSC2, COX4I1, SRPRA, LRRC73, PLA2G1B, GPHRA, C1QBP, PACSIN3, POLR2L, TYRO3, MYH7, MFSD6L, RPL4, REG1B, FKBPL, EEF2KMT, LARGE2, CALML6, RPL23A, CTRB2, FAM3A, ASCL5, BOLA3, IPO4, EIF3D, DCXR, MBLAC1, KIF9, GAMT, RPL6, CPA2, GMPPB, MCRIP2, EPO, CNPY1, AQP12B, ATP5MC1, SLC38A3, CLDND2, NENF, CHCHD5, CLPSL1, ALKBH3, PRSS55, HDAC11, UBL4A, ZBTB1, RUNX1, PYCR1, TMEM205, RPL35, RPS12, CLPSL2, GATA4, TOLLIP, SNORC, SARDH, SRPRB, NDUFS6, SPR, SLC1A6, NDUFAF4, BCAT2, RPL18, EI24, RPL32, NDUFA10, RPS19, UMOD, WNK2, TMEM208, RPL10, TAF10, DGCR6L, ELK3, RPS27A, CDC42EP1, MRPL11, BEX5, TMEM147, TRIM22, ABHD12, ALDH6A1, CDC34, TMEM198, SDHAF1, GCDH, PSMD6, PEX39, ZNF524, MRPS18B, SIDT2, RPF2, FAM217A, TMEM214, INPP5J, ATP5F1A, RAB11FIP4, MAP6D1, KRT10, RPL29, ECSIT, PLPP5, LAGE3, NELFE, MRPL33, MANF, TMEM256, RPS26, CYB5A, SAT2, RPL11, CCDC9, RPS14, NEIL2, TMEM266, FARS2, NXPH4, ROMO1, KCNN2, MAPK8IP1, C2CD4B, NDUFB11, RPL36, FAHD2B, DHRS12, DDRGK1, NDUFS2, RPL3, CRELD2, GLIPR1, MCCC1, COQ3, ATPAF1, HEXD, ATP5MG, DPAGT1, QTRT1, DNAJC30, PLEKHH3, TEX11, WDR13, ARSA, SSR4, ACTL10, SHPK, GUSB, TOMM7, BOD1, SURF2, SPATA16, PARK7, ZFAND5, NOMO1, RNF167, ZBTB42, ISYNA1, YIF1A, COCH, CTRL, DHRS4L2, RPL31, COA3, DNAJC4, SRM, CISD3, AIFM1, RPL41, ENKD1, RPS21, CIB4, GRB14, BCAP31, ATP4A, PES1, POLD2, CPA1, EMC6, PXMP2, YIPF2, MYLK2, OAZ3, UXT, C2CD4D, TIMM22, UBA52, SIL1, TSTD1, PABPC4, ARFGAP2, SPCS1, DNASE1, PWWP2B, ZDHHC24, RPL13, NECAB3, SMPD2, NMNAT3, SEC61B, C17orf107, PEMT, SLC43A1, IMPA2, SYCN, LCMT1, FURIN, CATSPER3, DLK1, XKR6, DPM3, LRPAP1, RPL7A, GDPD5, REG3G, SUCLG1, NPM2, TMEM258, RBP1, ZNF593, ASNS, TMED9, HINT2, AQP12A, BNIP1, CD320, BRMS1, SSR2, BNIP3, SSR3, EDEM2, TIMM13, ORMDL3, MLYCD, COA6, DNPH1, DRG1, SLC1A4, ANKRD62, REG3A, L3MBTL3, ETV2, GGT6, SND1, COX10, SLC30A2, CNNM3, ZDHHC4, RPL17, CCDC149, RAP1GAP, SEC11C, SLC41A1, COPE, F11, FAM174B, SNTG2, TM7SF2, CEACAM16, SLC22A31, GPRC5C, ITIH4, ZNF98, ENSA, GPT2, RORC, COQ8A, IFT20, ANAPC15, FBXL15, BTD, ADORA1, IZUMO4, SLC25A3, RPL34, VIPR2, ELAPOR1, PHPT1, TTYH1, POLDIP2, RPS4X, B9D1, DPM2, TBCE, IL22RA1, PRSS1, NPRL2, GJB1, ATF4, PMVK, COX7C, EIF3G, RRP36, MRPS14, GDF15, MRPL48, CAMK2N2, MRPS17, GDF10, CYC1, RPL27A, NDUFS8, HYI, EDF1, MSRB1, ST6GALNAC4, ANKRD39, IFRD1, MACROD1, TMEM120A, COPS9, CGGBP1, KCNQ1, MRPL2, KLF14, IGFBP2, TMEM97, DPP10, SLC27A5, RACK1, CRACR2B, RWDD1, PPP2R2D, ERGIC3, TMEM129, RPL9, CLPS, NDUFB7, MMAB, SLC33A2, SPRN, GSTA3, R3HCC1, EPOP, MCEE, HSD17B10, DDT, PEBP1, FAHD2A, ECE2, ATP5F1C, NADK2, UQCC4, FAAH2, MISO1, LTAP1, VKORC1, CELA3A, MACO1, RPL37A, P4HB, GMPPA, MRPS2, SLC38A5, RPL14, NMRAL1, LGALS2, RNASE1, OGFOD3, KRTCAP2, TCEA3, BCKDK, C10orf71, RPS8, ZNF784, RPL23, EEF1B2, CEL, CTU1, SLC1A2, CNPY2, PLCXD2, RPLP2, STX5

Column: CAM4-9-2062-s004.xlsx-Table_S5-Table_S5_DEGs_between_low-_and_high-FOXP4-AS1_expression_groups_in_PDAC_tumor_tissues
Caption: PDAC patients have been described in our previous studies, and also shown in Table **S1**  Click here for additional data file
Genes (661): CPS1, TRPA1, CD79A, WDR38, TACR2, C14orf180, IKZF3, SLC22A2, WDR49, C12orf42, HR, S100A7A, TEKT1, GALNT9, IL36B, CD177, CA7, DSG3, TRIM31, CTSG, CCR4, MROH2B, DQX1, MAP3K19, NXPE4, HEPACAM, CLEC4G, ZP2, ADH1B, BPI, SMPX, PARP15, TUBA4B, ANKRD33, APOL5, TMEM97, GATA5, CBS, CTRL, CDCA7, MAB21L2, PAIP2B, C2CD4D, INSL6, DNAAF6, GLRA2, ATOH1, AQP12B, PNLIPRP1, AQP12A, PNCK, LY6G6C, TMEM52, PI16, SCGB1A1, GSTA2, BEND4, BPIFA2, SMIM31, RIMS1, TTC29, CD27, PRR9, FEZF1, CTRB2, CELA3B, GNMT, MAGEA3, FCRL4, CRIPTO, XPNPEP2, ADAMTS20, AICDA, CLCA1, HEMGN, P2RX1, CIMIP1, SERPINA11, PTX3, SLC9A3, LOC102724197, LRRC71, MAGEC2, CCL15, LTA, NTRK1, HPN, MAS1L, TMEM190, INSL4, MAJIN, ZAP70, PLA2G1B, CLPSL1, NLRP4, HSPA1A, ANKRD30A, LEP, CUZD1, SHISAL2A, CLEC17A, TMEM72, TTC24, TGM4, H2BC14, CCL19, MAGEA4, REP15, CCL24, CLPSL2, SPINK4, KRT31, INHA, TIMD4, SLURP1, APOBEC1, HMHB1, C6orf15, RGPD1, OGN, FGF19, SYCN, HSF5, DEGS2, CFAP47, FZD9, KRT73, MT1G, ZBBX, CFAP77, BFSP2, DPEP1, SLC26A3, IL13, TDRD12, TRARG1, ACSM6, GPHA2, HOXC10, CR1, TLX1, MOGAT3, PIP5K1B, CTCFL, FCMR, WNK4, B3GNT6, COX6A2, CCKBR, SCGB1D2, TCL1B, MAGEA10, FCRL1, TRIM50, SP140, SPINK1, UGT2B11, TFF3, ITGAD, DRC1, BTNL8, PLAT, GHRH, DRC7, RPE65, SLC5A8, EPHA8, PIP, FAM216B, LRRIQ1, CGA, FOXB1, SPMIP6, MAGEA6, CYP2F1, CD22, SACK1D, ETNPPL, CR2, RHBG, GZMK, CMA1, OR10H1, USH1G, BANF2, P2RX5, CLPS, SPINK2, KLHL14, CCK, GCAT, LINGO3, UMOD, IL20, IL6, ARHGDIG, CYSLTR1, NPHS2, NOTUM, CSN1S1, SPMIP11, HCN1, IL24, IL13RA2, IZUMO1R, GSTA3, DES, SLC22A31, FCRL2, MMP3, ANO7, FAM25A, HSPB3, AMY2B, COL19A1, HSPA1B, ANXA10, SYNPR, KLK1, CELA2B, CEACAM16, PCP4L1, IL5RA, CAPSL, TRIM72, LGALS9C, ZG16, RBM46, SBSN, EFNA3, PRSS33, MAP4K1, GRPR, RTP5, SPINK6, PIWIL3, GPR18, BARX1, C9orf152, TEX55, ADAM2, NPFFR2, BPIFB4, MAT1A, IGF2, PCDH11X, MRAP, MAP1LC3C, PRRT4, AKAP19, TNFRSF13B, DMBT1, CLEC4M, C8G, ERBB2, ERP27, PRND, ODAPH, PTF1A, FGF8, UPK1A, TMEM278, HBD, DAZL, CSAG1, GP2, ENTPD8, ACAP1, CALML5, SPINK7, H1-7, CA14, IRX4, VSX2, AZU1, MYL2, C7orf57, BCAN, DPPA3, TFF1, CD300LG, DLK1, SULT1C2, SLC6A2, MYADML2, CPB1, CPA1, SERPINI2, TMEM210, CA1, MYH7, FAM3D, SLC13A1, PIWIL1, CD28, KLK15, CHAC1, MT4, HAS1, PRR35, PRSS1, CIB4, MID2, LRRC9, NEU4, TF, SPRR2A, AXDND1, GRIP2, TCL1A, UGT2B28, NPW, TPST2, FOXN4, ABCA8, SCGB3A1, DSG1, CD48, RIPOR2, CD40LG, NPY4R, GPR171, SLC39A2, NCAN, DAW1, FCGBP, APOBEC4, CNTN2, PRSS51, FCRLA, GSG1, IGSF1, SFTPC, KLK12, KLHDC7B, DUSP9, CHRM3, PRAC2, C10orf105, KRT72, SH2D1A, GALR3, PSMA8, CARMIL2, CLDN6, RPL3L, ACTG2, CKM, ANKUB1, OSR1, CYP4F22, CDX1, ZNF80, CEL, RSPH4A, NXPE1, GAS2L2, RXFP4, MAGEA12, NXPE2, PRKCB, CCDC60, SPINK14, GPT, PAX5, SNORC, CD69, COL11A2, AMY2A, REG1A, ADIPOQ, LCN15, PDIA2, CHRM2, MROH2A, FDCSP, TSPAN19, RHCG, SCN4A, DMRT3, PEX5L, TNNT3, HOXC13, TLR10, MADCAM1, LBP, SLC6A8, GAL3ST2, HOXB13, SPRR2E, PGAP3, HES6, CD79B, BPIFA1, COL9A3, SPRR2D, LGALS7B, VSIG1, FCRL3, SLC5A12, ATP4A, PSAT1, CDH12, SPMAP2, AMY1B, WFDC5, PRSS3, SCX, ANKRD55, STAP1, ZAN, TRPM8, FAM180B, PRSS2, CXCL13, TEX11, SLC6A7, NCR3, NEUROD2, C6orf58, PYHIN1, PNOC, SAPCD2, LOC102723475, OSTN, GPT2, HAND1, RNF103-CHMP3, CIDEA, REG4, P2RY10, NPY2R, HHIPL2, CD37, CD19, CLDN18, IKZF1, TAAR1, CBLN1, KLK13, CD3G, ZNF114, CFAP46, FPR2, BHLHA15, SERPINB13, TESPA1, ALDH3A1, MBD3L1, IGFL1, KRTAP5-4, VPREB3, SIRPG, PCDHA7, FITM1, RASGRP2, ADGB, BTLA, SMYD1, RNF186, FCER2, IRX1, CCR7, PGA5, FCAMR, SAXO5, HBE1, RHOH, SCARA5, TNFRSF13C, PNLIP, CDHR4, GPR12, GSX2, SFTPA1, GMDS, SLC39A5, WFDC12, GRIN1, GPX2, HOXC11, PDE4C, CRCT1, ANKRD62, GUCA1C, AQP8, KRTAP5-5, CADM3, CALCA, ADH1A, RLBP1, BANK1, LGALS12, CD3E, BRSK2, KCTD4, GABRA3, PRSS41, HES5, TAC3, TIGIT, CNR2, ITIH4, EFNA2, GALNT8, PAEP, LGR5, SERPINA9, ICAM3, ID1, CELA3A, FGL1, HS3ST6, SLC18A1, IL36G, BLK, PPP1R1B, PPBP, PHGR1, FFAR2, PLIN4, HCRT, ITK, SHD, SLC7A10, NKX2-1, TPSG1, SORCS3, HSPA6, TCF23, MT1H, GUCY2C, ASCL5, XAGE2, R3HDML, KNCN, FABP4, LYPD2, RHAG, CIBAR2, CPA2, GP1BA, CD3D, SLC1A6, LGR6, CA6, SLFN14, ATP12A, TNFSF8, SOX14, EPO, LCN8, SPACA3, TSPYL6, NTS, RBP3, CXCR5, EOMES, THRSP, ARHGAP36, SNTN, PROK1, TMED6, CCL21, NPPB, NPBWR1, SPDYC, CSAG3, GDF15, RBPJL, CYP2W1, ROPN1, FXYD4, CHRDL1, TBX4, KLHL4, CAMK2N2, CCL26, HP, STMN4, MEP1B, SSX1, METTL27, IGF1, SIT1, OR1N2, PM20D1, TUBA3C, AMHR2, GLYAT, HEPACAM2, CEND1, HES2, NIBAN3, SRMS, CFAP141, CLXN, YBX2, IL17C, TPH1, CYP4Z1, TBC1D10C, CYP4F8, LCT, ABCC12, KLB, AMY1A, LRRC26, TMEM238L, ZNF831, S100A7, SLC43A1, TRAF3IP3, CIMIP2B, SMIM43, SPIC, ANKRD66, MUC13, VSTM2L, PENK, EGF, DRGX, EVX1, SELL, SYNM, HEATR9, SLITRK4, SHISA8, CCDC196, TSBP1, CALML3, LGALS9B, WT1, PLIN1, CELA2A, LY9, RS1, MYH11, MUC5AC, FFAR4, ITLN1, CEACAM8, ERVV-1, MS4A1, CTRC, CHRM1, ALB, CTRB1, TRAT1, SRRM4, C4BPB, NPPC, GZMM, DTHD1, ZG16B, PRSS55, KLK5, SP5, RETNLB, SLC26A9, PMP2
